Gene lists read by software from the paper's tables and supplementary files (Rummagene). Names were converted to human gene symbols, whatever the organism studied; row order is not kept.

Genes (10): SLC40A1 FTL GAPDH HMOX1 OPA1 MFN2 MFN1 TFRC FIS1 FTH1
Column: main.nxml-Table_1-Gene

Paper: PMC10878112
